Paper: PMC10682827
Source: Rummagene, which extracts columns of genes from supplementary tables. Genes are given as human symbols even where the study used another organism, and not in the table's order.

Column: main.nxml--Patient
Caption: within the normal limit. For the results of every possible comparison, see Table 2, **Table 3**  A summary of selectivity percentiles for each patient. Each row indicates a patient’s summed selectivity score as a percentile within the control distribution. Bold values indicate that the patient’s score was significantly outside the control distribution, either above or below (95% CIs; two-sided). ‘LH and ‘RH’ indicate whether the scores were compared to controls’ left hemisphere or right hemisphere, respectively. The ‘preferred’ or typical hemisphere for each condition is underlined and in bold. Note, because two-sided comparisons were used, the threshold for significance is 2.5% and 97.5%, respectivelyLHXCSIBIBNEBKTFOKN
Genes (5): CACNA1A, CR1, GRP, PLOD1, SI
